Source: Rummagene, which extracts columns of genes from supplementary tables. Genes are given as human symbols even where the study used another organism, and not in the table's order.

Genes (36): NOL4 NEUROD6 SMAP1 CDH11 CTSL DOCK4 SYT17 MTCL1 ZBTB18 SAP30 ETNK1 RORA LYPD1 SYNPR YWHAH NEXMIF PPP2R5C DAAM1 DGKZ NTRK2 TENM3 CYGB CYRIA CNTN3 KCTD15 PPFIA2 SLC25A22 C1QL3 DPYSL3 LPL GAP43 GPRC5B GNG2 PCDH17 TMEFF2 B3GAT1
Column: 41598_2020_75773_MOESM2_ESM.xlsx-Sheet1-Gene
Caption: We generated in situ hybridization data for 6**1**  Supplementary Information 2

Genes (159): UCHL1 LYPD1 NEGR1 B3GAT1 SCN4B B3GNT2 VIP MAP4 SCN2A TMEFF2 NTSR1 P4HA2 ARPC5 PAK6 ZBTB18 SEPTIN12 NTNG1 KCTD15 GAP43 KCNS2 RTN4R TIPE3 SH3BP5 GRM3 CNTN4 CRHR2 NOL4 GPM6A SYNPR DAAM1 SNCA PTPRU GLRA2 SCN3B FAM163B SLC8A1 NEUROD6 CRHR1 FLRT2 KCNF1 CDH4 CYRIA CNTNAP2 NECAB2 CDH8 SLC4A4 APOH PTPRZ1 STK26 SYBU MGAT4C KIF26B IL1RAPL2 SYF2 SLC6A7 GABRE CACNB2 NEFL NEFM GABRB3 UNC5D GDA KCNC1 C1QL3 DGKZ ANXA6 CDH11 NEXMIF KCNJ6 SYT17 GPRC5B PLXNA4 KCTD12 PTPRN2 SCN8A RHOB SCUBE1 BTBD10 YWHAH LINGO1 ETNK1 ROBO1 PRKAR1B PLXNC1 SLC25A22 CACNA2D2 SCN1A DOCK4 SLC24A2 BAIAP2 KCTD16 JPT1 LRP8 IGF1 CYGB RELN WASF1 GRK3 RCAN2 RGS4 GNG2 SAP30 LPL STMN1 HTR1B CNTN3 SEMA7A CTSL DPP6 SYNGR3 HTR2A NTRK2 ADCYAP1 KCTD20 ATP2B2 ADAM23 MTCL1 CD99L2 CHRM4 CAMKK1 PLS3 PLXNA1 ATP2A3 CDH9 KCNAB2 PCDH17 KCTD3 KCNS1 QSOX1 RORA KCNK12 SAP30L KCNAB1 MPZL1 ADRA1D GRIN2B NRXN1 SEPTIN6 CAMTA1 PLD1 DHCR24 PCP4 TENM3 SLIT1 RIMS4 CACNA1E CPNE2 KCNA6 CABP1 ABCG4 ACKR3 CAMK2A PPFIA2 DPYSL3 ARHGDIB SMAP1 PVALB KCNT2 UGT8
Column: 41598_2020_75773_MOESM3_ESM.xlsx-Sheet1-Gene
Caption: the final hybridizations for SCN3B were run in frontal male and female brain series (**2**)  Supplementary Information 3

Paper: PMC7599217
